Paper: PMC12863322
Gene lists read by software from the paper's tables and supplementary files (Rummagene). Names were converted to human gene symbols, whatever the organism studied; row order is not kept.

Column: jitc-14-1-s001.pdf-1-FN1
Genes (12): VIM COL6A3 COL6A1 MT2A S100A9 DCN KRT14 S100A2 S100A8 B2M CD74 HSPB1

Column: jitc-14-1-s001.pdf-8-IGHG1
Genes (50): RPL37 HLA-DRA IFITM1 S100A9 BTF3 NDRG1 PPIA RAC1 CD44 FABP5 HLA-DPA1 KRT16 ANXA2 GSTP1 TUBB TPT1 ENO1 HSP90AA1 KRT17 S100A2 KRT18 RPL34 HMGN2 S100A8 HSPB1 MT2A COL3A1 VIM RPL32 HSP90AB1 IFI27 IFI6 COL1A1 LGALS1 LDHA COL6A2 RPL22 COL17A1 COL6A3 CD74 KRT14 FAU S100A10 S100A6 COL1A2 TPI1 IFITM3 SFN PFN1 KRT5

Column: jitc-14-1-s001.pdf-9-TPT1
Genes (87): ADGRV1 NOD2 S100A10 FGFR3 ICOS IL12RB1 ACKR4 CD58 CD1C CD3G HMGN2 CLOCK KRT1 MKI67 MMP7 RPL34 HEY1 CALM2 MYH11 B2M CD14 RPL32 CCL11 AHI1 CD81 CRIP1 ADGRA2 ITGAM TLR2 THSD4 COL15A1 SMARCB1 TGFB2 RPL21 PLAC8 JAK1 IDO1 LYN BIRC3 NR1H2 ITGB5 IL15RA NLRP1 TIMP1 CSF1R YBX3 TNFRSF1A CCL8 TCF7 CEACAM1 COL4A1 EPHB6 EFNB1 BMP4 PPIA TUBB NR2F2 CDH19 TNFSF15 KRT86 FYN MTOR NPR2 IFITM1 CCL20 CLEC4A APOC1 TNFSF14 KRT17 HLA-DPA1 IL7R TWIST1 ANGPT2 ACKR3 FHIT IFI6 ITGA9 COL16A1 VEGFA IFITM3 CD28 SMO TGFBR1 RPS4Y1 IL20 CXCL17 DUSP2

Column: jitc-14-1-s001.pdf-10-CUZD1
Genes (60): FN1 S100A9 COL5A1 S100A10 TPT1 COL6A1 STAT1 VIM HSPB1 S100A2 ENO1 APOC1 SFN LUM PLD3 COL3A1 COL1A1 IFI6 KRT5 S100A6 APOE C1QB JUNB HLA-DQA1 COL6A3 TUBB ANXA2 SRGN SOD2 CDKN1A C1QC IGFBP7 COL6A2 KRT16 COL4A1 KRT14 HLA-DPA1 CD14 MT2A LGALS1 KRT17 PSAP COL1A2 RPL22 CTSD BGN GPX1 FABP5 IFITM3 KRT18 LYZ B2M C1QA CD74 RPL37 LDHA FAU HLA-DRA DCN TAGLN
